Paper: PMC9874017
Source: Rummagene, which extracts columns of genes from supplementary tables. Genes are given as human symbols even where the study used another organism, and not in the table's order.

Column: mmc3.csv--gene_name
Caption: and rHA for the YG and HA group, respectively for N = 2,104 genes (**Table S2**)  Table S2. Correlation coefficients, related to Figure 2
Genes (2100): CSPG5 SORL1 TBC1D13 TSC2 PALM PSMC2 NFIA CTPS1 GRIN2B OXR1 HSPH1 IGSF8 COL4A2 TMX3 CUL2 SERPINF1 TRAPPC10 CADM3 AQP4 TPM3 CAT PITPNA ADORA1 PPIB PTBP1 ALDH5A1 PSPC1 NDUFB7 ABCD3 DMTN DMXL2 KIF5A ACOT7 NTM PSD3 PRKRA EIF3H NPM1 HIP1R AK1 UBE2D2 TRIO SUB1 PMP2 ACTR2 SLC14A1 BRAF RPL23A TBC1D4 SHISA7 WARS1 ATP9A CORO2B VDAC1 ACOX1 TXNRD1 DCUN1D1 ATL3 ATP6V1G2 SFPQ ITGA6 ABHD16A PPP3CB PSD SCAMP1 NDUFV2 WDR7 CKAP4 TOM1 DPP10 RPL29 KCND2 NMT1 SIRT5 MICAL3 CCT2 PPM1A NDUFA13 DGKZ PRPS2 LZTS1 NUDT16 RSU1 ATP6V1H ENO1 AIMP1 GMPS SNRPD3 APEH MAP7D1 ECHS1 PRPSAP2 DLGAP3 EPN1 GAS7 EPDR1 LIN7C MYEF2 TOLLIP RAB6A PIP4K2C CAPN5 SNX6 TUBB3 RAP2A ACYP2 RPL32 SH3GL2 KCTD16 MTURN PFDN6 PPM1E GRM5 ABLIM2 CAST PREP DCXR CAMK2A TRIM2 CD200 ERLEC1 GGA1 XRCC6 NDUFA11 XPNPEP1 HRAS PTMS MGST3 PAFAH1B1 CA2 NECAP1 DYNC1LI2 MCTS1 RPL7 SAR1B CNTNAP2 SLTM TMOD2 PRKAG1 AP2B1 FUBP1 PPP2CA ATP6V0A1 SRP54 JAM2 NDRG1 AGAP3 ARFIP2 YARS1 AKAP5 SOD2 GJA1 USP46 SGIP1 H1-10 SLC1A4 NCAN DYNC1I2 RIMS3 PDHX FIBP MAP2 ABCA2 CDC50A THNSL1 TFRC TUBB4B COX4I1 H1-0 NUMA1 PPME1 GRM3 ARF4 COPS3 TMBIM1 PLLP CAMK2D GIPC1 ERLIN2 PHYHIP SORT1 PFDN5 RTCB PFKP STMN3 LRPPRC ROCK2 IGSF21 SPON1 PI4KA TIMM10B SRI CADM4 HLA-A HYOU1 GNAI3 ALCAM RPLP2 CIT STXBP6 USP7 CPNE1 COL4A1 NDUFB6 PCYOX1 TRIM36 HNRNPDL LRRC59 FBXO21 GNG7 NECAB1 LETMD1 FARSA MBP SIK3 MAPK8IP3 MAPK1 FABP3 MLEC AHCY RCN1 FSD1 GMPR2 MAPRE2 HABP4 RAB1A SH3GL1 TSC22D2 RAPGEF4 RFTN1 CHL1 TTBK1 APPL2 LMTK3 ASMTL CADM2 EPB41L1 TMSB10 GPI MAP1LC3A API5 ARFGEF2 MAPK3 CCDC88A PPFIA2 CNPY3 ADAM11 GPD1L SLC27A1 RGS6 BRSK2 WFS1 SCN1A SUGP2 FYN RPL24 SLC9A6 ATP6AP2 CCDC124 RAB3D ADO CBX1 IQSEC1 SLC8A2 DHX9 CD81 CAMKV GOT1 ASPH GPRC5B RPL17 ANKMY2 SDHA ACTN4 MIF ARHGEF11 PHB2 KCNAB2 CELF2 MROH1 RGS7 PRDX3 ILK BDH1 ACAA2 EVI5L THOP1 ELMO1 CCDC136 EMC4 EPS15 ASAP1 ALDH9A1 PRKCB YWHAH GLS UBA3 EFHD2 PTPN23 MBLAC2 ALDH4A1 PTPN5 YWHAE GLOD4 SLC25A11 PDAP1 CRK EXOC4 STUB1 BDH2 UBE2O AK5 NDUFA2 UQCRQ RALY G3BP2 DNAJB2 MLYCD NOVA1 DDX39B HPRT1 NQO1 DIRAS1 GNG2 PHACTR1 CBR1 PRKCSH TXNDC5 RCN2 YWHAZ APOE RHOB MAP4K4 AGL PIP4K2B KHDRBS1 QDPR LHPP INPP5A SLC39A10 DNAJC19 PRKAR1B ATP6V1G1 LAMP2 RAB5A SCG3 VAT1L LRRC47 SLC2A13 ARHGEF7 RPA2 NCAM2 KIAA1549L MDH1 DIP2B TMOD1 RPL12 UBQLN1 HMGCS1 SRSF5 PRKCG MOB2 PFN2 ENDOD1 VTA1 MACF1 EMC2 OPA1 CEND1 TPP2 SLC25A3 ARPC5L EXOC8 CLTA ACACA NRCAM SCP2 PTPN9 HOMER1 ECH1 PSD2 WASF1 SNPH NDUFS4 CKAP5 SEZ6L2 ITPR1 HK1 NACA SAFB HMOX2 TJP1 EPB41L2 DARS1 NDUFS5 RHEB SYNPO NDUFB9 PYGB STK39 SERINC1 FAM162A RPS13 AGTPBP1 MAGI2 CASKIN1 SRSF3 RASAL2 MBNL1 SCRN1 ACADM ECHDC1 OCIAD1 BCLAF1 APBA1 ABAT PDGFRB CYC1 GAPDH HID1 ANXA7 CAP2 NDUFA3 GOLGA3 PDE1A DCTN6 EVL DPP6 RPL27A EEF1D FIS1 AGPAT1 RPN1 TSPAN7 TIPRL MVP PSMD4 LAMTOR4 ARMC10 SLC32A1 EIF3E CCDC91 INPP1 CCDC43 PDE1B CCT3 PDIA6 PPP3CA STOM GPC1 OSTF1 ATP6V0D1 FXYD1 RABGEF1 GGCT RHOA GRM1 EEF2 IQSEC3 PPT1 NCOA7 DNAJC7 EIF4H SRP72 APLP1 SMS NT5DC3 TMT1A CNRIP1 PTN MAOA UQCRFS1 TUBA1A ARHGAP44 AGAP1 HSPA9 CIRBP PSMD5 NDUFB8 ITGB8 ERC2 MOB4 RPA1 ALDOA ATP13A1 DNM3 LMBRD2 TPP1 CHMP4B PKM ACSL1 RPL28 ATL1 PDCD6IP SRSF7 NDRG3 TJP2 ADD2 PRDX1 TMEM65 PEPD PSMB7 DCTN3 STX1A CAPZB RASGRF1 RAB11FIP5 CKMT1A CYTH1 RUVBL2 LMNB2 RTN4 RPL14 DNAJA2 COPS2 PTP4A2 NIPSNAP1 RALA PSMD13 CALD1 EIF4A2 MADD ATP8A1 SAE1 KCNQ2 DNAJA1 SGTA HARS1 STIM1 IVD CDS2 EFTUD2 IMPDH2 ERGIC1 HSPB1 SVIP GPRIN1 APOD SCN2A RPS23 GPSM1 ACAT2 ACP1 NIPSNAP3A FSCN1 SNCG ARPIN RPS14 PPP1CB SERPINB6 AHNAK2 CNDP2 STX16 GDAP1 FECH PSMB3 FMNL2 NUTF2 LRPAP1 ASPNAT EIF3F PRNP PSMA2 CETN2 CRYAB CBS SACM1L DTNA HIGD1A DAAM2 PON2 GUCY1A2 HOPX STK32C HSDL1 SYNJ1 MYO1D TOMM34 ESYT1 WNK1 FRRS1L LLGL1 RPL35A EIF4E CUL3 BABAM1 ITGB1 RBX1 VPS13A NLGN2 USP14 RAD23B ATP2B3 ICAM5 REPS2 IGBP1 NT5E RPS6KA2 FABP7 TNS1 EPHA4 RPS6 GET4 ARL6IP5 ARL3 HMGN2 PLP1 DNM1 ARF3 RAPGEF2 SEZ6L SYNGAP1 UQCRC2 SNAP29 VCAN RPL13A ACADVL CADPS AHSA1 SYVN1 AP3S1 HP1BP3 MRAS TALDO1 ATG4B CD63 CAMSAP1 ACO2 NDUFA10 CHGB SULT4A1 PRKACA ERH MAP4 COPS8 RPL5 SFXN5 ARHGAP5 TBC1D17 SH3KBP1 VPS53 CAP1 NDUFAB1 USP5 MYL6 MAPRE1 NDUFV1 CYB5B ATP6V1D LMNA PHAF1 CAPRIN1 SHISA4 COX6B1 PRKAR2B CIAPIN1 AP3B2 SRP14 G6PD L1CAM TACC1 SYP SLC6A7 CPLX1 SLC25A27 DOCK9 PRDX6 MCAM ARHGAP35 PLCXD3 BCR CCDC127 GRIPAP1 EEF1A2 PNPT1 PLEKHA1 ACTR10 VPS26A RAB5B CCT6A CARM1 NDUFS1 NPTXR SHANK2 FKBP3 RPL35 EDF1 NUMBL SYT1 PNPO ANXA5 SLC25A25 OLA1 ACTN2 MPP1 TLN1 FAIM2 CLDN10 PPP1R1B PPIA UNC13A PEBP1 MDH2 C2CD4C NPTN WDR47 GABRB2 SRGAP3 PPFIA3 SRPRB SRSF6 PNPLA6 PICK1 LDHA FNBP1 PACSIN1 CHMP1A CNTFR TIAM2 GCSH MYH10 GRIA1 KCNIP4 PACSIN2 RPL19 APLP2 PRKCA SV2A GPM6B FH WDR44 NEFH RPS25 LY6H IQGAP1 CTTN AGRN CRELD1 GPHN CHMP7 PSAP NARS1 NSF DLG4 ITPKA ATP1B1 ACAT1 VDAC3 PICALM RBM8A RAP2B ERP29 GPM6A PRPSAP1 RAB3GAP1 CEP170B IPO5 OSBPL6 SYNGR3 KCTD12 FAM171A1 CRIP2 CACNG8 ASRGL1 RDX MOBP ACSL6 CAMK2B MSN EML2 ACLY OTUB1 BROX ARF6 ARL8B LAMA5 PTK2 DYNLL2 TCP11L1 CRTC1 PLEKHB1 PURA CABP1 BCAP29 SLC25A23 ASTN1 NHERF1 CFL1 RAN PFKL CAND1 STX6 PHGDH SSR3 NCLN C1QBP EIF4A3 SLC35F6 SNRPD2 SRGAP2 RPN2 STMN1 NDRG2 NDUFB4 TOM1L2 PSMD12 PTGR1 PSMB2 GFRA2 NFS1 ARFGEF3 DNAJB1 CAMKK1 BLOC1S2 GRIN1 ATCAY COPS4 NAPB AP1M1 NDUFB1 CLEC16A MARK1 SLC30A3 PPP1R9A DGKB BASP1 ATP1A2 FLOT1 ARPC2 MT3 OAT RASGRF2 NAPG PTGFRN ARL15 PAFAH1B2 GSN HYCC2 PGM2L1 PEX19 CPNE6 RPH3A SLC2A1 LAP3 CALR MAP6 ETFDH PPIF NDUFB11 GNPDA1 TMED10 RAB27B RPS29 ZYX BCAS1 ARMC1 GMFB CAMK4 RGS17 RPL13 PTPRD RPS9 HECTD3 RPS8 PLXNB2 HPCAL1 HSPA2 DAZAP1 VAPB FKBP2 ENOPH1 CYRIA CHORDC1 RAB3B RPS7 MPP2 DDAH1 HTRA1 PIK3R1 MATR3 REEP5 COX20 PTPN11 CLCN3 TIMM44 PGRMC2 MXRA7 GABBR1 PSMB6 MCCC2 NEBL IQSEC2 PEX14 ERBB4 MTPN GNAZ ENPP4 SNX5 NDUFB3 RIMS1 PCLO SUMO2 WDR1 HADHA ME3 PCSK1 PODXL2 CHMP5 ATPAF1 GYG1 C4B PTPRZ1 STX1B SLC25A5 UBE2V1 GABRG2 RAP1GAP2 CACNG3 PIP4K2A SUCLG1 GNG4 FAM169A MAP2K4 TUBA8 CISD2 PPP1R12B CALU ANLN COPG1 ACSS3 MACROH2A1 PSMA6 GNAI2 ACTR1B SLC7A5 GPR158 TNR TSFM SNTA1 UBE2V2 SFXN1 VAMP2 PLXNA4 SPG7 TMEM109 MOXD1 FCGBP S100A6 SCAMP4 ETFB PLSCR4 CRMP1 KIF21A SSBP1 SYT12 SLC27A4 DCLK2 ANK1 RPS15A STAT1 PCCA CPNE4 SRC CTNNB1 SLC8A1 PSMA5 PPP1R9B NDUFA8 COX7C GDI2 KPNA3 NDEL1 NHERF2 CARS1 PRMT1 CMAS YWHAG NLN SLC1A3 SHC3 PLCL1 GOLGA7 TOMM20 KBTBD11 PRKAR1A PLEC CMTM4 IDH3A CLSTN1 CXADR PPID PTPRN2 THY1 SMPD3 MYH14 AQP1 DCLK1 PLXNA2 MYCBP2 RPS2 NADK2 MYO18A APEX1 GAK CPT1A SQSTM1 NDUFB10 IARS1 EIF6 HINT1 VPS35 DDRGK1 ACTR3B HAGH RPS3A NAE1 SRP9 NRXN1 NRGN SHANK3 GNAI1 HDGF EPS15L1 BAZ1B MECP2 AMER2 WNK2 RPL10A TMEM43 AP2S1 RPS18 NRXN2 SYN1 ATAD1 MINK1 IPO7 RPL15 VAMP1 MAT2A KTN1 ASAH1 SNCA SCRN3 KIFAP3 ATP6V1A PSMC6 HPCAL4 TSG101 ALDH1A1 OGDHL TGM2 ALAD CLIP2 SRCIN1 AGPAT4 SRPK2 BAIAP2 GNB2 EIF4B NONO CLASP2 NEDD4L PSMC4 KIF3A UBA52 EIF4G3 BSCL2 BMPR2 ACTL6B AP1S1 SKIC8 GNG12 HNRNPH3 CD47 SYNJ2BP RPS16 EIF3K TBCB PPP2R1A MAST1 ARL6IP1 FARP1 EFNB2 CCK SAR1A NOMO1 PTPRF EHD1 RAB4A CKB SEL1L GNA13 RIMBP2 SCAI COX7A2L TBC1D9B CACNA2D2 TANC2 ATP1B3 GGT7 TGOLN2 KRAS NBEA NTRK2 FNTA ELAVL4 CASK MTMR12 NQO2 APOL2 ETFA GLO1 ENSA ACTN1 SYNPR TERF2IP MBOAT7 UBE2M SELENBP1 CORO1A MAP2K6 RPL9 HAPLN4 AP3M2 MAP1B KIF5B PTPRN MYO5A PSMA1 VBP1 GLUL GTPBP1 ADD1 PAICS EPB41L3 RPSA SLC4A4 SEC23A PPP2CB PLD3 LZIC HNRNPA2B1 FAM3C CS RTN3 HADH DUSP3 CFH STXBP5 NCDN MTCL3 ANK2 MLF2 BCKDHA ME2 UPF1 F3 MTCH2 STXBP1 SMAP1 LASP1 SYN3 TMEM47 SIRPA AMPH HSP90AB1 PDIA4 RAB2A ACBD7 FBXO2 FTL NDUFA9 RAE1 SF3A3 EXOC3 SH3BGRL2 OMG CAB39L CYB5R1 TAGLN3 SNX1 TARS1 HECTD4 TTYH3 PSMB4 ANXA6 SYT2 ME1 LGI1 DOCK3 SOD1 RANBP1 INA RASA1 PLCG1 AK4 H3-3A HSDL2 SLC44A2 BCL2L13 CD99L2 ATG7 PITPNC1 PRDX5 RAB2B PEA15 ABHD10 LUZP1 ZC2HC1A PGAM1 DOC2A ACTR3 DDB1 SLC12A2 PLXNC1 PPP3R1 IDH3B ARPC3 MAPK9 MARCKSL1 CDH13 HSPA4 LZTFL1 MLC1 C2orf69 ITGAV TOMM5 PSMD8 CHGA PFKFB2 HDHD2 RAB12 COX7A2 FAM171A2 PSME1 PYGM PITHD1 HNRNPF SESTD1 RAB8A SEC14L2 FDPS HSPD1 CCT5 YWHAQ LANCL2 ACIN1 DCPH1 WASL UBA5 S100A13 AAK1 ERGIC3 JAM3 MAT2B NUDC TLN2 CRACDL VDAC2 GABRA1 CACNA2D3 RPS28 CBX3 CDC37 PMPCB MYO6 GLTP RUFY3 CACYBP FUS KIF5C PLEKHA6 BZW1 ARHGAP23 DNAJB4 CTNNA2 BCAN GDA GPX1 RANBP6 AGT PREPL VARS1 DBN1 DDX1 ACSS1 SNAP91 BCAP31 PLS3 RPL36 SPTB ACTB MVD SYNGR1 GABARAPL1 ANKIB1 ATXN2L CRAT HNRNPUL2 CLCN7 SLC16A1 PAIP1 LINGO1 COPS7A SERBP1 CAPNS1 ACSF3 FXYD6 TXN STARD3NL BRK1 TPRG1L DLG2 FBXL16 CHMP1B CNTN4 LAMC1 STX12 YBX1 DPYSL5 RPS10 ARPC1A VCL GAD1 AHCYL2 GATM YWHAB CPLX2 CAPZA2 PLCD3 RPL6 ERC1 PURB CCT4 ACAA1 PRODH UQCR10 GNL1 TMEM245 ATP1A1 CLIC4 NUDCD3 CUTA LRP1 TUBB CEP170 SYN2 PPP5C HEPACAM RPL23 HNRNPH2 NDUFS2 TBC1D15 WDR37 PCMT1 UGP2 AKAP12 GIT1 EIF3M MAPRE3 OXCT1 RPS4X ADSS2 PDIA3 SNX3 GABBR2 SGSM1 PRKCE PGK1 HECW1 TXNL1 FMN2 DNAJA3 COMT MYL6B ALDH3A2 SNCB TTC1 MAPT NCKAP1 FGF1 SH3GLB1 PPA1 FKBP5 GCLC PCDH7 LRRC8A PSMC5 ARRB1 KIF2A TWF2 NCALD HSD17B4 SLK XRCC5 NUDT4 TCP1 PTK2B GAA GSK3B HADHB NPTX1 RTCA KIAA1217 SORBS1 ATXN10 ICA1 CACNB3 SLC25A4 CDIP1 PI4K2A TRIM3 BCAS3 GNB4 CADM1 CTNND1 CYTH3 NUP155 TMSB4X HSPA4L NDUFS7 PDE2A YKT6 ARPC4 LAMB2 APMAP IBA57 HPCA UBE3A ATP6V0C RANBP3 RRAGA RAP1GDS1 TPI1 HSPA8 CMBL NDUFA6 DLGAP2 SLC6A11 DHRS7 CYCS SV2B RAB18 H1-4 PTMA MAP7D2 HNRNPAB STIP1 WDR17 FARSB PLCL2 AFG3L2 DNM2 UQCC2 DDHD2 RNH1 TAGLN2 ALDOC SLC1A2 OGT TK2 EPHX1 PDXK LGALS1 PRKAA1 ANXA11 MAP1S SLC7A8 PGRMC1 STAMBP SCG5 PNKD PPP1R7 FN3KRP TUBB4A ENAH OGDH TTYH1 RIC8A NRN1 SKP1 A2M GRM2 ABCB8 COX5B CNTN1 PEF1 LANCL1 CST3 COL6A1 GSTP1 ATP6V1C1 PPP2R2A PPM1B PFDN1 CUL1 CCT8 MTX2 DSTN RALBP1 PGBD5 HACD3 TTLL12 DST DLD LRRC40 NOVA2 ARFGAP2 RPL31 BTF3 GAP43 TRAPPC3 SSTR2 RAB3GAP2 MARCKS SNX30 PPP1R12A PPP2R5D AHCYL1 SGTB PLXND1 DCTN2 EEF1G ARL1 MPC2 TSNAX ARHGEF2 LPCAT1 EHD3 GLUD1 FN3K CDC5L NELL2 FTH1 SLC30A9 GSR HCN2 PDE4D CFL2 GPX4 RABL6 PLCB1 RABEP1 RAB39B NUDT21 COX5A PCSK1N SPTBN4 HMGB1 RPL37A RAB23 CPNE3 SDHB GNG3 PRPS1 RYR2 NRBP1 PRUNE2 GGA3 PDHB SEMA4D EIF3L RDH11 DCTN1 RPL10 PTGES3 PPM1H SYT7 NCAM1 EIF4G2 ASAP2 CLU PGM1 SNX17 SLC44A1 ALDH6A1 ARHGAP26 COX6A1 PAK2 VWF HNRNPD LGALSL PLA2G6 DLG3 SCN3B ACSL3 PIK3R4 COPS5 CHMP2A STRAP CPE IMMT TPPP SBDS CYFIP1 CDK5RAP3 ABLIM1 NDUFS3 PGP TF RPS24 BIN1 CDH10 UQCRB ITCH PFDN2 GNPDA2 PSMD2 AP2M1 RPS21 CDC42 RAB9B OPTN SCN2B CYP46A1 GSTO1 CAMK1D ADAM22 ATP6V1E1 EXOC1 PARP1 PDHA1 RPL18 COX7B RANGAP1 COQ9 LDHB FAM81A ESD NT5DC1 TECR PCCB CISD1 RPL30 EEF1B2 SLC25A22 ERI3 RBM39 LIN7A NDUFA12 COPA CYRIB EIF4A1 NNT BAG4 PDK3 EZR RAB3A BSN KATNAL1 ARHGAP39 TUBA4A PSMC3 HIF1AN NDUFAF4 SLC25A46 ACOT13 TSLIG3B H1-2 MPI UBA6 DMD PGM3 MOG FKBP15 PRKACB G3BP1 ARL2 AGK NLGN3 RPS5 CNTN2 ACADSB PA2G4 CCT7 VSNL1 VGF PGD SLC4A10 SLC25A12 MFN2 ABI2 FGF12 MAP1A LSAMP EPHB6 DMWD NME2 STXBP3 RPL34 RAB21 DENND1A SCN1B PDCD5 MYADM PCYT2 RAB4B CAMSAP3 ARVCF MTCH1 S100A1 NFASC PSMA3 HNRNPK ARHGAP1 ETF1 TMPO NDUFB5 CDH2 RPL27 RAP1A SERINC3 RAD23A ALDH2 IDH3G PRRT2 MAG TMED7 RASAL1 RPL4 ATP1A3 DPP7 UBE2K LRRC7 SNAP25 SYNM ADD3 ATP2B4 SH3GL3 ARL8A FAM171B NTPCR CALCOCO1 S100B LCMT1 PIN1 TPD52 CYB5R3 TOMM22 TMX4 DDOST HSP90AA1 SNRNP70 PSAT1 RPL7A DKK3 ELAVL1 AARS1 RPL22 FKBP4 TARS3 RAB3C PHPT1 PFN1 NME1 ZC3H15 TNPO3 DYNC1LI1 HSPE1 SLC6A1 HIBCH ARHGAP21 NEGR1 CACNA1E SSB RAP1B ADCY2 PIP5K1C FMR1 UBE2F UCHL1 MTMR2 RMDN1 SNX4 IDH2 MAPK10 PTGDS NUCKS1 KCNA2 ILF2 ACO1 GNAQ CSNK1E RPL11 DNAJC6 PAK3 CDC42EP4 CAPN2 ARF5 FXR1 BSG MAL2 PSMD7 TKT EFR3B CACNB1 TUBB2B PSMB5 CDK5 FXYD7 STOML2 CNTNAP1 ARPC5 FASN PARK7 SCFD1 ATP2A2 ABCE1 KIF3B SRRT PHYHIPL PLXNA1 ROGDI CLIP1 ATP2B2 DHCR7 AK2 NAGK PLAA MGLL CACNA1A AASDHPPT DRG1 ATP6AP1 PC FAHD1 PRPF19 CTSB PSMA7 GPD2 APP IMPA1 COL18A1 CNNM1 PITPNB COA3 AGAP2 SCCPDH GRIA3 GRPEL1 NEDD8 KDSR PPIL1 SLC12A5 CAMK2G OSBPL1A SBF1 SLC24A2 GNA11 PTPRA PSMD1 AGFG2 VCP ARHGAP32 GOT2 MTX3 PRRT3 SWAP70 PSMD14 IGSF9B NCEH1 PTPRS AK3 SCAMP5 FLII PBXIP1 CAMKK2 FERMT2 CDK18 DNAJB11 PCDH9 GDI1 ENO2 SLC6A17 ADCY1 CTSD TBCA PADI2 SRP68 IDH1 TPT1 LAMP1 FLNB DLGAP4 PSIP1 RPS19 DDX17 C2CD5 HSPA5 ATP6V1B2 DGKI KCNMA1 AP1B1 RHOC TPM1 NT5C2 PFKM RPS3 PEX5L AKT3 CLVS2 RPL8 PSMA4 HCN1 MPRIP CLDN11 SPARCL1 RPS11 HACL2 SUCLG2 NES SUCLA2 HNRNPUL1 SYNE1 VAT1 GSTM2 DLGAP1 LAMA2 HSP90B1 HSPA12A SYT3 DLAT INF2 GNAS ADAM10 PRDX2 GDAP1L1 LGI3 NGEF HNRNPH1 CSE1L CCDC6 RPLP1 DBNL SVOP CRYL1 PPM1F UFC1 GNB5 RAB5C NCKIPSD DBI MAP6D1 NAPA EIF5 PSMC1 FAM131B VPS11 MTIF2 CLPTM1 DNAJA4 UBXN6 ADH5 COXFA4 STMN2 RPL21 KIAA0513 DTD1 RAB6B EIF2S2 NIT2 CD9 AGPAT5 UTRN DNAJB6 RPS20 SLC17A7 UCHL5 IRGQ LYPLA1 PAK1 INPP4A CAB39 NDUFA5 OSBPL8 SLC9A1 SMC3 DFFA PPFIA4 GSTM3 BAG3 MYH9 STAM BRI3BP PPP2R5E CSTB ESYT2 SCG2 PTGR2 C2CD2L ANKS1B AGPAT3 DENR CPSF6 QKI MYLK NAMPT RTN1 HSD17B12 DAG1 DYNC1I1 AIF1L ZFYVE21 RBMX RPS17 SH3PXD2A PDK2 EIF2S1 PDE1C SPTBN2 CACNA2D1 DAAM1 CNN3 DIRAS2 SIRT2 CRYM PRELP STXBP5L NDRG4 GRIA2 CPNE5 TRIM32 ATP1B2 EPHB2 USO1 KLC2 JAKMIP3 SORBS2 CMPK1 CLDND1 CNKSR2 ABHD12 DECR1 OLFM1 DYNLL1 NOP58 WBP2 CHMP3 RPS12 BAG5 EIF3I OCRL ISCA1 VPS16 NPDC1 VPS13C LNPEP SH3BGRL RMDN3 CRKL DPYSL4 ALDH1L1 ISCU LGALS3BP FBXO41 ADAM23 COX6C GNG10 NRXN3 GAD2 CRTAC1 RPL37 CD59 MAP2K1 ARPP19 MAOB SCARB2 GPR37L1 CSRP1 FKBP1A RNF170 ATP2B1 LMAN1 ALDH7A1 ANKFY1 KLC1 RRBP1 ERMN CLTB ANK3 MTMR9 SLC3A2 C3 RAP1GAP PACS1 LRRFIP1 FAM120A CYFIP2 UQCRC1 COASY RPL18A OPALIN WASF3 COTL1 HECW2 OPCML ATIC TPD52L2 ATP6V1F VPS29
